Paper: PMC8261504 (part 43 of 183)
Source: Rummagene, which extracts columns of genes from supplementary tables. Genes are given as human symbols even where the study used another organism, and not in the table's order.

Column: ADVS-8-2101458-s013.xlsx-S_Table_8_3_GSE21032-Unnamed_75
Caption: Supporting Table 8.3  Click here for additional data file
Genes (1215): ABCA2, ABCA5, ABCA7, ABCG1, ABHD8, ABLIM1, ACAA1, ACACB, ACADM, ACE, ACOX1, ACOX2, ACP1, ACSL3, ACSL4, ACTA2, ACTG1, ACTN1, ACTR10, ACTR2, ACVR2B, ADCYAP1R1, ADD1, ADK, ADM, AEBP1, AGO2, AGTR1, AHNAK2, AHSA1, AIDA, AKAP5, AKAP8L, AKT1, ALDH1A3, ALDH3A2, ALDH4A1, ALDH5A1, ALDH6A1, ALDH7A1, ALG2, ALX1, AMBN, AMFR, ANAPC11, ANAPC4, ANGPTL1, ANKHD1, ANKRD1, ANKRD11, ANP32E, ANPEP, ANXA1, ANXA4, AP1G2, AP4M1, AP4S1, APAF1, APBB1, APC, APOBEC1, APOC4, APOE, APP, APRT, ARAP2, ARFGEF3, ARHGAP1, ARHGAP18, ARHGDIA, ARHGEF1, ARHGEF37, ARID3A, ARID4B, ARX, AS3MT, ASAP2, ASB6, ASCL1, ASF1B, ASIC2, ASRGL1, ATAD2, ATF3, ATF4, ATG4C, ATM, ATP11C, ATP1B1, ATP2A3, ATP5F1B, ATP5IF1, ATP5MC2, ATP6AP2, ATP6V0A1, ATP6V1C1, ATP6V1G3, ATP9A, AURKB, AUTS2, AXIN2, AZGP1, B2M, B3GALNT1, B3GALT4, B3GNT2, B4GALT4, BAG1, BAX, BBIP1, BCAM, BCL2L11, BCL6B, BCORL1, BCS1L, BHLHE40, BIRC2, BLNK, BLVRA, BMP6, BPI, BRAF, BRD3, BRF2, BRIP1, BST2, BTAF1, BUB1, BUB3, C1QTNF12, C2orf42, C3, C3orf52, C4BPB, C5AR1, C6orf15, CA3, CA7, CALCA, CALM2, CAMK2B, CAMK2N2, CAMK4, CANX, CASK, CASP2, CASP3, CASP9, CAV2, CAVIN3, CBLB, CBX5, CCDC141, CCDC9, CCK, CCL1, CCL28, CCL3, CCNA2, CCNE1, CCNL2, CCNT2, CCR2, CCSER2, CD24, CD36, CD40, CD44, CD48, CD53, CD59, CD81, CD86, CDC20, CDC45, CDC50A, CDC6, CDC7, CDCA3, CDK1, CDK19, CDK2, CDK2AP1, CDK4, CDK5RAP3, CDK7, CDO1, CEBPB, CELF1, CENPL, CENPM, CENPO, CEP135, CERS2, CERS4, CES1, CFAP53, CFC1, CFH, CHAD, CHAF1A, CHKA, CHODL, CHRNA7, CIAPIN1, CIDEB, CIT, CKS1B, CLASP2, CLC, CLDN1, CLDN7, CLEC5A, CLN6, CLPX, CLYBL, CNN3, CNTF, COL16A1, COL1A2, COPB2, COQ3, CORO1A, COX5A, CPPED1, CRACR2B, CRADD, CREB1, CREBL2, CREBRF, CSDC2, CSE1L, CSF1, CSGALNACT2, CST6, CSTF1, CSTF2T, CSTPP1, CTCF, CTCFL, CTNNB1, CTNS, CTSL, CTU2, CXCL1, CXCL10, CXCL2, CXCR1, CXCR4, CYB561D2, CYFIP2, CYLC2, CYP11B1, CYP24A1, CYP26B1, CYP26C1, CYP27A1, CYP4F11, CYP4F3, CYREN, DAAM1, DACH1, DAP, DAPK1, DBNDD2, DBP, DCC, DCN, DDX10, DDX3X, DEFB119, DEK, DENND2B, DEPDC1, DFFA, DGKG, DHCR7, DHFR, DICER1, DIO2, DNAH2, DNAJB6, DNAJC12, DNER, DOCK9, DPM1, DPYSL4, DRD2, DRD5, DSC2, DSP, DUSP4, DUSP5, DUSP6, DUSP9, DUT, DYNC2LI1, DYNLL1, E2F1, E2F2, EBI3, ECHDC3, EDEM1, EDNRA, EED, EEF1A2, EEF1G, EGR1, EHD2, EHHADH, EHMT2, EI24, EIF3C, EIF3L, EIF4E, EIF5A, ELAVL2, ELFN2, ELL, ELOB, EMC6, EMP1, ENAH, ENC1, ENDOG, ENO1, ENOSF1, ENTPD2, EPCAM, EPHX1, EPN3, ERBB3, ERGIC1, ERI2, ERP29, ESPN, ESR1, ESRP1, ETS2, ETV6, EVA1A, EVA1C, EVX2, EXOSC4, EXTL3, EYA2, F13A1, F2R, F2RL1, F5, FAAH, FABP1, FABP3, FABP4, FADD, FAM124B, FAM186A, FAM199X, FANK1, FAP, FARSB, FASN, FBXL14, FBXL15, FBXO28, FBXO3, FBXW11, FDFT1, FEN1, FEZ2, FEZF2, FGF18, FGF3, FGL2, FH, FIRRM, FKBP2, FKBP4, FLCN, FLRT2, FLRT3, FLVCR1, FN1, FOXC1, FOXJ3, FOXM1, FOXN1, FRAT2, FRMD4A, FSTL1, FTL, FUS, FXYD2, FYTTD1, GABARAPL2, GABRB1, GAD1, GADD45B, GADD45G, GALNT18, GAS2L1, GATA2, GATA3, GATA6, GATM, GBP2, GCGR, GCLC, GCN1, GDF15, GDPD4, GEMIN2, GFAP, GFM1, GFPT1, GHITM, GINS1, GINS3, GLI1, GLRB, GLRX2, GLRX3, GM2A, GMPPA, GMPR, GMPS, GNAI1, GNAI3, GNAS, GNB3, GNG10, GNG4, GNGT2, GNPTAB, GOLGA2, GOLGA6A, GPC1, GPC3, GPD1L, GPD2, GPR157, GPRASP1, GPRC5B, GPT, GPX1, GRB7, GREB1, GREM2, GRHL1, GRK6, GSN, GTF2H5, GTSF1, GULP1, GYPB, GZMA, H1-2, H3C10, H3C11, H3C2, H3C7, H4C13, H4C3, HACE1, HAT1, HAUS2, HBB, HCRTR1, HDAC5, HDAC9, HECTD1, HELLS, HERC3, HGD, HILPDA, HINT2, HLA-A, HLA-DQA1, HLA-DQB1, HLA-E, HLA-F, HMGCS2, HMMR, HNRNPA1, HNRNPA2B1, HNRNPC, HNRNPD, HNRNPL, HOXA2, HOXA9, HOXB2, HOXB7, HOXD9, HPCAL1, HS2ST1, HSD17B1, HSD17B4, HSD17B7, HSF1, HSPA6, HSPA9, HTR2B, HTR2C, HYLS1, IDO1, IER2, IER5, IFI16, IFI27, IFI35, IFI44, IFITM3, IFNA1, IFNA8, IFNAR2, IFNGR1, IFNW1, IGFBP1, IGFBP4, IGFBP7, IKBKB, IKZF1, IKZF2, IL10RA, IL13RA1, IL17RD, IL1A, IL1R1, IL1RN, IL24, IL2RA, IL32, IL4, IL4R, IL6, ILF3, INCENP, INKA2, INTS6, INTS6L, INTS9, IQGAP1, IRAK3, IRF7, IRX3, ITGA1, ITGA2, ITGA6, ITGA7, ITGB8, ITGBL1, ITIH1, ITM2A, ITPRIP, JAG1, JAK1, JMJD4, JUN, KCNC4, KCNN2, KDF1, KEL, KHSRP, KIAA0232, KIF15, KIF2C, KIR2DL3, KITLG, KLF4, KLHL10, KLHL2, KLHL24, KLHL6, KPNA2, KPTN, KRAS, KRCC1, KRT31, KRT7, L3MBTL1, LAMP3, LAPTM4B, LAPTM5, LAT2, LBR, LCN2, LDHA, LEF1, LGALS3, LGALS8, LIN7B, LKAAEAR1, LMNA, LMNTD2, LPAR2, LPAR4, LPCAT1, LRIG1, LRP4, LSM3, LSS, LTBP4, LUZP1, LXN, LYN, LYST, LYZL1, LZTR1, M6PR, MAB21L3, MACROD2, MAD1L1, MAGEA6, MAGOH, MAGT1, MAJIN, MAN1A2, MAP2K2, MAP2K4, MAP3K7, MAP4K2, MAP7, MAPK10, MAPK11, MAPK3, MAPK7, MARCKS, MAST4, MAX, MAZ, MBD4, MBTPS2, MCAM, MCL1, MCM10, MDM2, ME3, MED6, MEIOB, MEST, MET, METTL3, MFN1, MGAM, MGAT4A, MGRN1, MGST1, MICB, MIMS2, MINPP1, MITF, MKI67, MKNK1, MKNK2, MLF1, MLLT10, MLLT6, MLST8, MMP10, MMP2, MOB1A, MORN5, MOSMO, MPHOSPH9, MRPL41, MRPS31, MS4A1, MSANTD3, MSH6, MSRB1, MSX2, MT3, MTARC2, MTMR9, MTSS1, MX2, MXD1, MYBBP1A, MYBL1, MYBL2, MYD88, MYEF2, MYH9, MYL9, MYO5B, N4BP3, NAAA, NACC2, NAGLU, NAMPT, NAT1, NAV2, NCOA1, NCOA4, NDUFA1, NDUFA13, NDUFA8, NDUFA9, NDUFB7, NDUFB8, NDUFV2, NEDD4L, NEUROG3, NFATC2, NFIL3, NFRKB, NINJ1, NKIRAS2, NKX2-2, NME1, NMT1, NNMT, NOD2, NOS1AP, NPSR1, NPTX2, NPY1R, NRCAM, NRXN2, NSD2, NT5C1A, NUDT21, NUMA1, NUP62, OAZ2, ODAM, OLFML3, ONECUT1, OPRD1, OR1F1, OR4C11, ORAI2, ORAI3, OSBPL5, OSER1, OVOL2, OXCT1, P2RX5, PABPC4, PAK1, PAK3, PAPOLA, PAX6, PBX2, PCDH17, PCDHB12, PCF11, PCGF3, PCGF6, PCLAF, PCMT1, PCP4, PDCD4, PDE10A, PDE3A, PDE6A, PDE9A, PDPK1, PDXK, PDZRN3, PELI1, PELO, PEX26, PEX6, PFDN5, PFN2, PGF, PGLS, PHC3, PHKB, PHTF2, PHYHD1, PIAS1, PICK1, PIEZO2, PIGZ, PIK3CA, PIK3CD, PIK3CG, PIK3R2, PIM3, PINK1, PIP5K1C, PLA2G12A, PLA2G2C, PLA2G2D, PLA2G2E, PLAT, PLCB4, PLCZ1, PLD2, PLD3, PLEC, PLEKHG3, PLEKHH3, PLEKHO2, PLGLB2, PLK3, PLPBP, PLPPR5, PMAIP1, PMM1, PMP22, PNP, POFUT4, POLA2, POLD2, POLE2, POLR2I, POLR2L, POLR3H, PPIB, PPM1E, PPM1G, PPP1R14D, PPP2CA, PPP2R1B, PPP2R3A, PPP2R3C, PPP2R5C, PPP3CA, PPP3CB, PRC1, PRDX3, PRF1, PRKACG, PRKAR2B, PRKCA, PRKCB, PRKCD, PRKCG, PRKD3, PRMT5, PRPS1, PRRC2C, PRRX2, PSAP, PSMA4, PSMA8, PSMB3, PSMC2, PSMC4, PSMD10, PSMD12, PSMD13, PSMD4, PSMD7, PSME2, PSMG1, PSRC1, PTDSS2, PTEN, PTGDS, PTGFRN, PTH1R, PTP4A3, PTPN12, PTPRN, PTTG1, QPRT, QSER1, RAB14, RAB22A, RAB3A, RAB6A, RAB9A, RABGAP1L, RABGEF1, RAC1, RAI14, RANGAP1, RAP1GAP2, RAPGEF1, RAPGEF2, RAPSN, RARRES2, RASSF10, RASSF3, RASSF8, RBMS3, RBP1, RBP4, RBPJ, RCOR3, RECK, RECQL4, REEP1, REST, RETREG3, RFC3, RFC4, RFC5, RGS13, RGS16, RHAG, RHOC, RHOD, RIPK1, RIPK2, RNASE2, RNF138, RNF41, RORA, RPA1, RPA2, RPL10A, RPL13, RPL13A, RPL19, RPL29, RPL37A, RPL39, RPL6, RPL8, RPL9, RPS12, RPS19, RPS2, RPS27A, RPS3A, RPS6, RPSA, RRAGD, RRAS2, RSU1, RTN2, RUMY1, RUNDC3B, RUNX1, RUVBL2, S100A1, SAP30, SARAF, SASH1, SAT1, SBF2, SCAF11, SCAMP5, SCHIP1, SCN8A, SCP2, SCPEP1, SCX, SDC1, SDC3, SDC4, SDF4, SDHC, SEC23B, SECISBP2, SEL1L3, SELENOK, SEMA3C, SEMA4C, SEMA6A, SEPHS1, SEPHS2, SERINC3, SERPINC1, SERPINE1, SERPINF1, SERPING1, SET, SETD2, SETD5, SF3B6, SFN, SFRP1, SFT2D1, SGCD, SGK2, SH3BP1, SH3BP5, SHANK2, SHC1, SHC2, SHOC1, SIAE, SIGMAR1, SIPA1L3, SIRPG, SIX3, SLA, SLC12A2, SLC15A2, SLC16A7, SLC18A2, SLC19A2, SLC1A4, SLC22A17, SLC22A23, SLC22A5, SLC25A12, SLC25A16, SLC25A28, SLC25A38, SLC25A44, SLC26A2, SLC26A4, SLC2A4, SLC35A2, SLC37A2, SLC38A2, SLC38A7, SLC39A1, SLC39A8, SLC47A1, SLC6A11, SLC6A20, SLC7A2, SLC8A2, SLC9A1, SLC9A9, SMARCA4, SMC1A, SMC1B, SMG6, SMNDC1, SMPDL3A, SMURF2, SNAI1, SNCA, SNRNP200, SNRPA1, SNRPB2, SNRPE, SOCS1, SOCS2, SOD1, SOS1, SOX4, SP6, SPAG4, SPAG6, SPATA2, SPC24, SPDEF, SPON1, SPON2, SRC, SRD5A1, SRGAP1, SRP54, SRSF2, SSR2, SSX2IP, ST3GAL5, STAB2, STAMBPL1, STAP1, STARD10, STC2, STEAP1B, STK10, STK17B, STK26, STMN1, STOML1, STRN4, STX11, SULF1, SUPT16H, SUPT7L, SUSD6, SYN2, SYNGR3, SYT11, SYTL2, TAC1, TACC3, TAF13, TAF2, TAF6, TAF6L, TAF9, TARBP2, TARS1, TAX1BP3, TBX2, TCAF1, TCP11L1, TEX35, TFDP1, TFEC, TFF3, TFPI, TFPI2, TGFB3, TGM2, THBS1, THOP1, TIAL1, TIGAR, TIMP2, TJP3, TLE1, TLE5, TLR2, TLR9, TM4SF1, TM9SF2, TMED9, TMEM131, TMEM131L, TMEM231, TMEM243, TMEM39A, TMEM43, TMEM45A, TMEM63A, TMEM67, TMPO, TMPRSS2, TMX4, TNF, TNFAIP2, TNFRSF12A, TNFRSF25, TNFSF4, TNIP1, TNNC2, TNPO1, TNRC6A, TNXB, TOP1, TOP3A, TPD52, TPP2, TPPP3, TPRKB, TRA2A, TRA2B, TRAFD1, TRIM23, TRIM31, TRIP13, TRIR, TRMT11, TRMT13, TRPM8, TSC22D1, TSPAN31, TSPAN6, TSPAN8, TSPAN9, TTK, TTLL12, TTLL3, TUBGCP4, TWIST1, UBA52, UBA7, UBE2A, UBE2C, UBE2QL1, UBE2S, UBXN2A, UBXN8, UGT2B28, UNG, UQCRB, USP2, USP25, USP34, UTY, VAPA, VARS1, VCAM1, VEGFA, VIM, VRK1, WDFY1, WDR53, WEE1, WFS1, WIF1, WIPF1, WNT11, WNT2, WNT3A, WWC2, XDH, XKR6, YDJC, YES1, YKT6, YPEL5, YTHDF3, YWHAE, YWHAH, ZBP1, ZBTB14, ZBTB20, ZBTB34, ZFHX4, ZFP36, ZFP64, ZFP91, ZFR, ZG16, ZG16B, ZNF195, ZNF266, ZNF337, ZNF33B, ZNF426, ZNF540, ZNF599, ZNF610, ZNF638, ZNF649, ZNF721, ZNF787, ZNF84, ZPBP2

Column: ADVS-8-2101458-s013.xlsx-S_Table_8_3_GSE21032-Unnamed_76
Caption: Supporting Table 8.3  Click here for additional data file
Genes (1201): ABCA1, ABCA2, ABCB6, ABCC3, ABCC4, ABCD3, ABCE1, ABCG1, ABR, ABRACL, ABTB2, ABTB3, ACADL, ACE, ACKR1, ACOT9, ACP3, ACSL1, ACSL3, ACSS1, ACTC1, ACVR2A, ADAM28, ADAMTS15, ADCY4, ADGRG6, ADISSP, ADK, ADRA2C, AEN, AGFG1, AGPAT2, AGR2, AGRN, AIF1L, AIFM1, AIMP2, AKAP13, AKTIP, ALAS1, ALB, ALDH1A3, ALDH3B2, ALOX15B, AMPD2, AMT, ANKH, ANKRD33B, ANKRD37, ANP32A, ANXA2R, ANXA4, AP1S1, AP1S2, AP1S3, AP3S1, APAF1, APEX1, APH1A, APLNR, APOA1, APOE, APOL6, APP, ARF1, ARHGAP15, ARHGAP20, ARHGAP26, ARHGEF11, ARHGEF2, ARL6IP5, ARMC6, ARPC2, ARPP19, ARRB1, ASB7, ASF1A, ATF3, ATF4, ATM, ATP2A3, ATP2B2, ATP5F1A, ATP5F1C, ATP5MC2, ATP5ME, ATP5PF, ATP6V0C, ATP6V0D2, ATP7B, ATR, ATXN10, AURKA, AUTS2, AZI2, B2M, B3GNT8, B4GALT4, B9D1, BACH1, BAG5, BAIAP2, BCAR1, BCAS4, BCL10, BCL2L10, BCL6B, BCLAF3, BDNF, BICD1, BLM, BLNK, BOP1, BRWD1, BSG, BTG1, BTK, BZW1, C1orf226, C5orf34, CA12, CA4, CAD, CADPS2, CALD1, CALM3, CASK, CASP3, CASP6, CAT, CAV1, CCDC32, CCDC6, CCDC91, CCL20, CCL4, CCN4, CCNA2, CCNB1, CCND1, CCND2, CCND3, CCNG2, CCNH, CCP110, CCT3, CD14, CD164, CD2, CD27, CD40LG, CD44, CD68, CD99, CDC14A, CDC14B, CDC23, CDC34, CDC40, CDC45, CDCA2, CDCA8, CDH1, CDH6, CDK1, CDK2, CDT1, CEBPD, CELA3B, CELSR2, CENATAC, CENPP, CENPU, CEP164, CEP76, CEP85, CERS6, CFHR2, CFP, CGNL1, CHEK1, CHMP4C, CIMAP3, CISH, CIZ1, CKAP2L, CKB, CKMT2, CKS1B, CKS2, CLDN12, CLEC10A, CLEC7A, CMTM3, CMTR1, CNOT2, CNTNAP2, COL12A1, COL18A1, COL1A1, COL5A2, COL8A1, COLEC12, COX5B, COX7A1, COX7A2, COX7B, CPEB2, CPEB4, CPS1, CPSF3, CPT2, CRABP1, CRAMP1, CREB5, CREM, CRHBP, CRIM1, CRIP2, CRTAP, CRYBA1, CRYZ, CSDE1, CSF1R, CSF3R, CSGALNACT1, CST7, CSTF2T, CSTPP1, CTBP1, CTDSPL, CTHRC1, CTSA, CTSB, CTSC, CTSH, CUX1, CWF19L1, CXCL12, CXCL16, CXCL2, CXCR4, CYB5R5, CYP11B2, CYP27A1, CYP4F2, CYP4X1, DAO, DBI, DCK, DCN, DCTN2, DCX, DDAH1, DDI2, DDIT4, DDR1, DDX1, DDX18, DDX20, DDX39B, DDX42, DDX51, DEFA5, DEFB121, DENND5A, DENND5B, DEPDC7, DES, DESI1, DHCR24, DHRS2, DIRAS3, DLG3, DLG4, DLG5, DLL1, DMC1, DMXL1, DNAAF10, DNAJB6, DNAJC6, DNER, DNTTIP2, DOCK4, DPH3, DPT, DRAM1, DRD3, DSC3, DUSP1, DUSP4, DUSP9, DVL3, DYNC2I2, DYNC2LI1, DYRK3, E2F1, E2F3, E2F7, EARS2, ECI2, EDN2, EDNRB, EEF1D, EEF2, EFEMP2, EFNA1, EGFR, EGR1, EGR3, EHBP1, EID1, EID2, EIF1AX, EIF3A, EIF3D, EIF3G, EIF3K, EIF4E, EIF4G1, EIF4G2, ELAPOR1, ELF1, ELF3, ELK4, EMCN, EML6, ENC1, ENPP4, EPAS1, EPB41, EPB41L5, EPHA4, EPRS1, ERCC6L, ERI1, ESM1, ESPL1, ESRRA, ETV4, EVI2A, EXO1, EXOSC9, EXT1, EYA1, EZH2, F13A1, F5, F7, FABP5, FADD, FAM89B, FAP, FASN, FAT4, FAXDC2, FBP2, FCF1, FCMR, FEN1, FERMT2, FES, FFAR2, FGD6, FGF17, FGF4, FGL2, FIBP, FIGNL1, FILIP1L, FKBP1A, FKBP4, FLII, FNBP1, FOLR1, FOS, FUT1, G0S2, G6PC1, GABARAPL2, GABRA3, GABRB2, GAK, GAL, GAL3ST1, GALNS, GALNT8, GATM, GBA2, GBE1, GBF1, GBP1, GBP2, GBP4, GCA, GCH1, GCLM, GDE1, GDF10, GDF15, GDF3, GDI2, GDPD1, GID4, GINS3, GIT2, GJB2, GLB1, GLS, GM2A, GNA14, GNAL, GNAS, GNG10, GNG11, GNG3, GNG5, GNLY, GNRH1, GOLT1B, GPC3, GPC4, GPC5, GPD1, GPR183, GPR37, GPSM2, GRB10, GRHL1, GRIA1, GRIA4, GRIK3, GSE1, GSTM2, GSTT1, GZMB, H2AC18, H2AC19, H2AX, H3C2, H3C8, H4C1, H4C14, H4C3, H4C8, HADH, HAL, HAMP, HAP1, HAS2, HAX1, HBEGF, HCRTR2, HDAC1, HDAC4, HEBP1, HECW1, HELLS, HEPACAM2, HES2, HEXB, HGF, HIC2, HILPDA, HIP1, HIPK3, HJURP, HK2, HLA-A, HLA-C, HLA-E, HLA-F, HLA-G, HMGA1, HMX1, HNRNPA3, HNRNPM, HPD, HS3ST1, HS6ST1, HSD11B1, HSPA1A, HSPA1B, HSPA1L, HSPA2, HSPA5, HSPA9, HSPE1, HTATIP2, HTR2A, HUWE1, ICA1L, ICAM1, ICAM4, ICOS, IFI44, IFI6, IFIT5, IFITM3, IFNA10, IFNG, IFNGR2, IFT74, IGF2, IGF2BP2, IGFBP2, IGFBP5, IGFBP7, IGL, IK, IKBKG, IL12A, IL1R2, IL2RG, IL5, IL6, IL6ST, IMPA1, IMPDH2, INF2, INSIG1, INSL4, IPO7, IPO8, IQGAP2, IRAG2, IRF1, IRS1, ISCU, ISG20, ISL2, ITGA1, ITGA6, ITM2B, ITPK1, ITPKC, ITPRID2, ITSN2, IVL, JADE1, JAG2, JAGN1, JAM3, JUND, KANK1, KCNAB3, KCNJ14, KCNMA1, KCNN3, KCNQ2, KCTD7, KDM5C, KDM6B, KDSR, KEAP1, KIF21B, KIF24, KIF2C, KIF4A, KIFC3, KLF11, KLF4, KLF6, KLHDC7A, KLK6, KLRC4, KMO, KNG1, KNTC1, KPNA5, KRABD1, KRAS, KRT18, KRT78, KTN1, LAMA1, LAMB3, LAT2, LCP1, LDHB, LETM2, LGALS3, LHB, LHX2, LMNA, LMNB1, LMO2, LMTK1, LMTK2, LONP1, LONRF2, LPL, LRFN4, LRP8, LSM6, LTB, LY6D, LY9, LYN, LYRM9, MAF, MAFB, MAGED2, MAN1A1, MAN1B1, MAP2K2, MAP2K3, MAP2K6, MAP3K8, MAPK1, MAPK11, MAPK8, MAPK8IP3, MARK1, MASP2, MAST1, MCF2L, MCM2, MCM3, MCM5, MCM7, ME1, MED15, MED22, MEIS1, MEIS2, MEP1B, MET, METTL14, METTL26, METTL5, MICAL1, MICAL2, MICOS10, MID1, MINK1, MLH3, MLLT10, MLLT11, MLXIPL, MMP1, MNS1, MOCOS, MOGS, MOS, MOSPD3, MPP1, MPP7, MRC2, MRPS31, MSH2, MSI2, MT1X, MTA1, MTDH, MTUS1, MTX2, MX1, MXI1, MYBL1, MYBL2, MYC, MYCN, MYH8, MYO1E, MYOD1, MYOM1, NAA15, NAA50, NAB1, NANOS1, NAV1, NBL1, NCF2, NCOA1, NCOR1, NDUFA7, NDUFB8, NDUFC1, NDUFS3, NDUFS4, NECAB2, NECAP1, NECTIN4, NEDD9, NEK2, NES, NET1, NETO2, NFE2L2, NFIB, NFIL3, NFKB1, NGF, NIBAN2, NID1, NISCH, NKTR, NKX6-2, NLE1, NLRP3, NMNAT2, NOAZFP, NOL11, NPM1, NPRL3, NR4A1, NR4A2, NRSN1, NTS, NUBP1, NUDT21, NUDT4, NUP153, NUP214, NUP43, OAZ1, ODC1, OLA1, OLFM3, OPRK1, OPRL1, OR1D2, OR2T2, OR4C12, OR4S2, OTUD3, OTULIN, P2RY14, P3H2, P4HA2, PAAF1, PAFAH1B1, PAICS, PAPSS2, PARG, PARL, PARVA, PBXIP1, PCBP4, PCDH7, PCDH9, PCDHA4, PCLAF, PCNX4, PCSK5, PDCD5, PDE2A, PDE4B, PDGFRA, PDHA1, PDLIM7, PDS5B, PDZD2, PDZK1, PECAM1, PEG3, PEMT, PER1, PEX14, PF4, PGM1, PHACTR1, PHKG2, PI4KB, PIAS4, PICK1, PIGK, PIK3CA, PIK3CD, PIK3CG, PIK3IP1, PIK3R1, PIK3R3, PIK3R4, PIM1, PIM3, PIR, PKIB, PKM, PLA2G10, PLA2G12A, PLA2G12B, PLA2G2D, PLA2G4F, PLAC8, PLAT, PLCD1, PLCG1, PLCG2, PLD4, PLEKHA7, PLEKHG1, PLEKHO1, PLK1, PLK4, PLPP3, PML, PNKD, POLA2, POLB, POLD1, POLD4, POLDIP2, POLE4, POLI, POLR2F, POLR2H, POLR2J, PPIA, PPIP5K2, PPM1A, PPP2CA, PPP2R1A, PPP2R5A, PRAG1, PRC1, PRDX4, PRG3, PRG4, PRKACB, PRKAR1A, PRKCA, PRKCB, PRKCD, PRKCG, PRKCQ, PROM1, PRR11, PSAPL1, PSIP1, PSMA5, PSMB10, PSMB2, PSMB4, PSMB9, PSMC3, PSMC4, PSMC5, PSMD11, PSMD12, PSMD13, PSMD14, PSMD5, PSMD8, PSME1, PSME2, PSME4, PTCH1, PTPA, PTPN1, PTPN4, PTPRD, PTPRJ, PTPRU, PTTG1, QPRT, QTRT2, RAB10, RAB11A, RAB11B, RAB13, RAB17, RAB34, RAB4A, RABL2B, RAC2, RACGAP1, RAD23B, RAD51, RAD51AP1, RAD54B, RAP1GDS1, RASAL2, RASSF2, RBP4, RBPJ, RCAN1, RCN1, RDH13, RECK, REEP1, REG3A, REV3L, RFESD, RFLNB, RFX5, RFX7, RGL1, RGS16, RHAG, RHO, RHOA, RHOQ, RIDA, RIPK2, RIT1, RMI1, RNASE1, RNF11, RNF121, RNF128, RNF130, RNF138, RNF19A, RNF213, RNF32, RNF34, RNF5, RNH1, RPA1, RPA2, RPF2, RPH3A, RPL10, RPL12, RPL15, RPL31, RPL36A, RPL38, RPL41, RPL5, RPL9, RPP40, RPS27A, RPS4X, RPS6KB1, RRM1, RRP8, RRS1, RSAD2, RTBDN, RUMY2, RXRA, RXRB, RYK, S100A12, SAA1, SAP30, SAXO4, SBSPON, SC5D, SCAPER, SCD, SCEL, SDC4, SDCBP, SDHD, SDK2, SEC22A, SEC24A, SELENBP1, SELENOP, SEMA3D, SEMA6A, SERPINB2, SERPINE1, SERPINF1, SERTAD1, SET, SF3B4, SFN, SFXN1, SGK1, SH3RF1, SHB, SHC1, SHROOM3, SIAH1, SIAH2, SIKE1, SIN3B, SIVA1, SLBP, SLC12A2, SLC16A1, SLC16A3, SLC1A3, SLC22A1, SLC25A13, SLC25A6, SLC2A1, SLC2A3, SLC30A3, SLC35B4, SLC39A6, SLC39A8, SLC3A2, SLC6A5, SLC7A1, SLC7A11, SLC7A4, SLC7A5, SLC8A1, SLC9A2, SLCO1A2, SLCO4A1, SLITRK4, SMARCA4, SMARCE1, SMC4, SMTN, SNAP25, SNCAIP, SNRPD2, SNRPF, SORD, SORL1, SORT1, SOWAHC, SOX4, SPDL1, SPEF2, SPI1, SPOUT1, SPRY1, SPRY2, SQLE, SQSTM1, SRGN, SRP9, SRSF3, SRSF7, SSH1, SST, SSU72, ST14, ST6GAL1, STAB2, STAC, STAG1, STAG2, STAMBP, STAT3, STAT6, STK38L, STK4, STMN1, STMN4, STX6, SUFU, SUMO1, SUPT4H1, SUZ12, SYBU, SYK, SYNE1, SYT17, TAF9, TAOK1, TAP1, TAPBP, TARP, TAX1BP1, TBC1D1, TBC1D8, TBC1D9, TCAF2, TCF20, TCF4, TCL1A, TCN1, TECR, TENT5A, TFAP2B, TFB1M, TFCP2, TFDP1, TFE3, TFR2, TFRC, TGFB3, TGFBI, TGFBR2, TGIF1, TGIF2, THBS1, THBS2, THRAP3, THUMPD1, TIMP3, TIPARP, TLCD4, TLE3, TLR2, TLX1, TM7SF3, TMCO6, TMED7, TMEFF1, TMEM50B, TMEM62, TMLHE, TMPO, TMX4, TNF, TNFAIP3, TNFAIP8, TNKS, TNNI3, TNNT2, TNP2, TOM1L2, TP53, TP53I3, TP53INP1, TPBG, TPD52L2, TPM1, TPM4, TRAF1, TRAF3IP3, TRAF6, TRAFD1, TRIB3, TRIM14, TRIM37, TRIP10, TRMT1, TROAP, TSC2, TSC22D1, TSC22D2, TSC22D3, TSC22D4, TSHR, TSPAN12, TSPYL5, TTLL9, TUB, TUBA4A, TUBB1, TUBB8, TUFM, TXNIP, TXNRD2, TYMS, TYRP1, UBB, UBC, UBE2D1, UBE2D4, UBE2J1, UBE2K, UBN1, UBTF, UBXN4, UCK2, UCKL1, UFL1, UGCG, UGGT1, UGT8, UMPS, USP13, USP25, USP34, USP5, VAPB, VDAC1, VDR, VHL, VLDLR, VPS72, VSTM2L, WBP4, WDR26, WNT2B, WNT5A, WSB2, WTAP, XBP1, XPA, XPNPEP3, XPO1, YES1, YME1L1, YWHAB, YWHAE, YWHAH, ZBED5, ZBTB11, ZBTB18, ZBTB32, ZFP2, ZFP36L2, ZHX2, ZIK1, ZNF22, ZNF292, ZNF362, ZNF423, ZNF507, ZNF512B, ZNF546, ZNF600, ZNF611, ZNF644, ZNF750, ZNF92

Column: ADVS-8-2101458-s013.xlsx-S_Table_8_3_GSE21032-Unnamed_77
Caption: Supporting Table 8.3  Click here for additional data file
Genes (1182): AAK1, ABCA2, ABI2, ABL1, ACAA1, ACACA, ACADM, ACADSB, ACHE, ACKR3, ACR, ACSL4, ACSL6, ACTL6A, ACTN4, ACTR2, ACVR1, ADAM22, ADAMDEC1, ADAMTS19, ADCY7, ADGRF1, ADGRG3, AEBP1, AGFG2, AGXT, AHR, AHRR, AIM2, AIPL1, AKR1C3, AKT1S1, ALAS1, ALAS2, ALDH1A1, ALDH7A1, ALG6, AMELX, AMIGO2, AMOTL1, AMY1A, ANAPC10, ANGPT2, ANGPTL2, ANGPTL4, ANKRD22, ANKRD46, ANKS3, ANXA4, AOAH, APCDD1L, APOA1, APOA5, APOE, APOL1, APOL6, APOOL, AQP1, ARAP3, ARCN1, ARHGAP29, ARHGAP4, ARHGAP5, ARHGEF10, ARHGEF12, ARHGEF18, ARIH2, ARL6IP4, ARMH3, ARPC2, ARRB1, ARSA, ASB1, ASB8, ASIP, ASNS, ATAD2, ATF2, ATF3, ATG12, ATG16L1, ATOSA, ATP10D, ATP11A, ATP13A3, ATP5MC1, ATP6V0D1, ATP8B1, ATPAF2, ATR, AVL9, B4GALT3, BAD, BAK1, BATF, BAX, BCAP31, BCAT1, BCAT2, BCL2, BCL6, BCR, BDNF, BHLHE40, BIRC3, BLTP2, BMI1, BMP6, BMP7, BNIP3, BOLA1, BPGM, BRCA1, BSG, BSPRY, BTC, BTD, BTG2, BUB1B, C10orf88, C16orf96, C1D, C1orf198, C2CD2, C5orf22, CA12, CACNB2, CACNG5, CADM1, CALM3, CAMK2A, CAMKK2, CAVIN2, CBFB, CBL, CBS, CBX5, CCBE1, CCDC34, CCL20, CCL4, CCL7, CCNA1, CCNB1, CCND1, CCND2, CCND3, CCNE2, CCNG2, CCNL2, CCR1, CD1D, CD22, CD300A, CD36, CD40, CD72, CD81, CD96, CDC23, CDC37, CDC42, CDC50A, CDCP1, CDH15, CDH17, CDK1, CDK13, CDK2AP1, CDK4, CDKN1A, CDKN2A, CDO1, CEACAM1, CEBPA, CEBPG, CENPF, CENPL, CETN1, CFH, CHAF1B, CHD9, CHGB, CHI3L1, CHKA, CHST15, CHST7, CIB1, CITED2, CKS1B, CLASP1, CLDN10, CLDN16, CLDN7, CLDN9, CMA1, CMAS, CNKSR1, CNOT3, COA3, COA4, COIL, COL4A1, COL4A2, COL5A1, COL6A2, COMP, CORO7, COX5A, COX7A1, COX7A2, COXFA4, CPA2, CPLX1, CPNE1, CPSF4, CPT1A, CPXM1, CREB3L1, CREB5, CREBZF, CRISPLD1, CRLF1, CRTAP, CRYZ, CSDE1, CSF2RA, CSNK1G3, CSPG4, CST1, CST6, CST8, CTC1, CTCF, CTNNA1, CTSB, CTSC, CTSL, CTSS, CX3CL1, CXCR3, CXCR4, CYCS, CYP17A1, CYP3A7, CYP4F2, DBI, DBT, DCT, DCTD, DCUN1D3, DDB1, DDR1, DDX17, DDX21, DDX39A, DEFB123, DENND2A, DEPP1, DEPTOR, DGKE, DGKG, DHRS11, DHX32, DKC1, DKKL1, DLAT, DLG1, DLGAP5, DLX4, DNAJB1, DNAJB2, DNAJC9, DOCK9, DORIP1, DPF2, DPH3, DPT, DRD5, DST, DTNA, DUSP14, DUSP18, DUSP6, DUSP9, DUT, DVL2, E2F4, EAPP, ECPAS, EDF1, EEF1A1, EFCAB3, EFCAB7, EFNA1, EFNA5, EGR1, EGR2, EIF1AX, EIF2AK2, EIF3E, EIF3F, EIF4E3, EIF5A, ELK4, ELOVL6, EMC8, EMG1, EMP2, ENO1, ENPP7, ENTPD7, EPAS1, EPHB4, EPOP, EPPK1, EPRS1, ERCC5, EREG, ERO1B, ESCO2, ESPL1, ETS2, ETV1, ETV4, EZH2, EZHIP, F11, F13A1, F2, F2RL1, F5, F8, FADD, FAM149B1, FAM3A, FAM53C, FANCL, FAP, FBXO28, FBXO41, FCER1G, FCGR1A, FCN1, FDFT1, FEM1B, FEM1C, FEN1, FEZ1, FGF1, FGL1, FIBP, FIGN, FITM2, FKBP10, FKBP6, FKBP7, FLNA, FNBP1L, FNTA, FOS, FOXA1, FOXD1, FOXN2, FOXRED1, FPR3, FRZB, FSAF1, FSCN1, FSTL3, FUBP1, FUT7, G0S2, GABRB3, GADD45A, GAL3ST4, GALNT3, GALNT7, GATA3, GATAD2A, GATB, GBX1, GCAT, GCNT3, GDF11, GDF15, GDF3, GDI2, GEM, GFPT2, GGH, GINM1, GJA1, GJD2, GK, GLA, GLRX, GLUD1, GMPS, GNAI2, GNAT2, GNB1, GNE, GNG12, GNG4, GNG5, GNG7, GNG8, GNGT1, GNL2, GNPDA1, GNRH2, GOT1, GPC3, GPCPD1, GPR160, GPRASP3, GPX1, GPX2, GRAMD1B, GRB10, GRIA2, GRIK1, GRWD1, GSAP, GSG1, GSK3A, GSTM1, GTF3A, GTF3C4, GYG2, H1-0, H1-6, H2AX, H3C12, H4C1, H4C2, H4C4, HACD1, HAPLN4, HAT1, HCN2, HCN4, HDAC2, HEATR1, HEATR3, HENMT1, HERC4, HERC6, HES2, HILPDA, HK1, HLA-A, HLA-B, HLA-DRB1, HLX, HMGB1, HMGB2, HMGN1, HMGN3, HMGXB4, HNRNPA0, HNRNPD, HNRNPR, HOMER1, HOXA10, HOXA6, HOXB2, HOXB3, HOXB5, HOXB7, HOXC13, HOXC5, HOXC8, HPD, HPGDS, HPS4, HRH4, HSD17B2, HSD3B7, HSPA1B, HSPA1L, HSPD1, HTR3B, HTRA2, IAPP, ID2, IDH3A, IDI1, IDUA, IFIT5, IFITM3, IFNA13, IGFBP1, IGFBP5, IKZF2, IKZF4, IL10RA, IL11RA, IL13RA1, IL18R1, IL1RN, IL2RG, IL32, IL7, INA, INHBA, INHBB, IP6K2, IQGAP1, IQUB, IRF2, IRF6, IRS1, ISCU, ISG15, ISG20, ISLR, ISYNA1, ITGA2, ITGAE, ITGAV, ITGB2, ITGB5, JAK1, JAK2, JUN, JUNB, KALRN, KANSL1, KAT6B, KATNB1, KCNN4, KCNQ5, KCTD5, KDM5B, KIAA0513, KIAA1217, KIF20B, KIF23, KIF2C, KIF5B, KIT, KLC1, KLF1, KLF4, KLF9, KLRC3, KLRG1, KNTC1, KPNA2, KRT15, KRT17, KSR1, LAMA4, LAMB2, LAMB3, LAMTOR5, LAPTM5, LCE3D, LCN2, LDB2, LDHA, LDHB, LDLR, LGMN, LHCGR, LHFPL3, LHX9, LIG3, LILRB1, LIMK2, LIPG, LMNB1, LOXL2, LRATD2, LRIG1, LRP2BP, LRP4, LSAMP, LSM4, LSR, LY6E, LYL1, MAFK, MAGOH, MAL, MALT1, MAML1, MAN2A1, MAP2K1, MAP3K7, MAP4K4, MAPK1, MAPK11, MAPK3, MAPKAP1, MAPKAPK5, MARCKS, MASTL, MAT2B, MAZ, MBTPS1, MCCC2, MCM2, MCM4, MCM5, MDM2, MELK, METTL9, MFAP3L, MGARP, MGLL, MGST3, MICALL1, MINDY2, MINK1, MLEC, MLLT3, MLPH, MLST8, MME, MMEL1, MMP2, MNAT1, MNDA, MPHOSPH6, MRPL45, MRTFA, MRTO4, MS4A6A, MSH5, MSLN, MSR1, MSRB3, MTA1, MTAP, MTF1, MTHFD1, MTSS1, MUC21, MUC7, MVK, MXI1, MYC, MYEF2, MYH11, MYLK, MYO6, MYOF, N4BP2L2, NAA10, NAA20, NADSYN1, NAE1, NANOG, NAP1L4, NASP, NAT2, NBL1, NCAM2, NCAPD2, NCAPG, NCAPH, NCBP2, NCOR2, NDN, NDRG1, NDUFA13, NDUFA5, NDUFAF2, NDUFB9, NDUFS7, NDUFV2, NECTIN3, NECTIN4, NEIL1, NEK2, NEK4, NELL2, NEUROD4, NFATC1, NFE2L1, NFIA, NFIB, NFYA, NHLH1, NHP2, NIP7, NKAPL, NLN, NLRX1, NME2, NMU, NNT, NOAZFP, NOD2, NOSTRIN, NPPB, NPR3, NQO1, NR0B1, NR1D2, NR2F1, NR5A1, NSDHL, NUAK1, NUDT19, NUP43, NUP54, NUP62, NUP85, NUP88, OAS1, OAZ3, OBSCN, OCIAD2, OGFOD1, OGFOD2, OGFR, OLA1, OLIG2, ONECUT2, OR10A4, OR4C6, OR52H1, ORC2, OSMR, OSR1, OSTM1, P4HA1, PA2G4, PACS2, PALLD, PAN2, PAPOLA, PAPSS1, PARD3, PCBP1, PCMT1, PCNX3, PCSK1, PDCD4, PDE1C, PDE4DIP, PDGFA, PDGFB, PDHB, PDIA3, PDK1, PDK4, PDPK1, PDXK, PEG10, PELI1, PELI2, PF4, PGAM1, PGAP2, PGM1, PHB2, PHGDH, PHIP, PHLDA2, PI4KB, PIGQ, PIK3CB, PIK3R1, PIPOX, PLA2G12A, PLA2G2A, PLA2G2D, PLA2G6, PLAAT3, PLAAT4, PLAU, PLCD1, PLCG1, PLD1, PLIN2, PLK1, PLK4, PLN, PLOD2, PLPP3, PLPPR1, PLPPR2, PLPPR4, PLSCR1, PLXNA4, PML, PNMT, PNN, POLR1A, POLR2C, POLR2J3, POLR2K, POLR3K, POM121, POR, POU2F2, PPARG, PPM1A, PPM1K, PPP1R15B, PPP1R1A, PPP2CB, PPP2R1A, PPP2R5A, PPP2R5B, PPP2R5D, PPP3CA, PPP3CC, PRC1, PRDM1, PRDM14, PRDX3, PREX1, PRG4, PRKACG, PRKAR1B, PRKAR2B, PRKCB, PRKCD, PRKCE, PRKCI, PRKCQ, PRMT1, PROX1, PRPF38B, PRPF8, PRR4, PRRX1, PRSS1, PRSS23, PRSS41, PSAP, PSD3, PSG2, PSMA6, PSMB5, PSMC3, PSMC4, PSMC6, PSMD12, PSMD14, PSMD4, PSMD7, PSMD9, PSME2, PSMF1, PTER, PTGS1, PTHLH, PTK2B, PTMA, PTPN13, PTPN6, PTPRF, PTPRN2, PTPRT, PTX3, PVR, PYROXD2, QKI, RAB11FIP5, RAB13, RAB15, RAB26, RAB3IP, RAB6A, RACGAP1, RAD23A, RAD51, RAD51AP1, RAD9A, RAF1, RAMP3, RANBP1, RASGRP1, RBFOX3, RBKS, RBM12, RBM12B, RBM47, RBM8A, RBMX, RBP3, RCL1, RCN3, RDH14, RECK, REG1A, RELL1, REPIN1, RER1, RERE, REV3L, RFC4, RFNG, RGCC, RGL1, RGS16, RGS2, RHOA, RHOC, RHOJ, RHOQ, RIC8A, RIMKLB, RIPK1, RIPPLY3, RMI1, RNASE3, RNF11, RNF19B, ROBO1, ROMO1, ROPN1, RPA2, RPA3, RPL11, RPL13A, RPL17, RPL22, RPL32, RPL36A, RPL39, RPL7, RPS4Y1, RPS6KA5, RRM1, RRP1, RUMY4, RUNX2, RXFP4, S100B, SAP30L, SAR1A, SATB2, SCARB1, SCN10A, SCN1B, SEC16A, SEC22A, SEC63, SELL, SELPLG, SEMA3E, SERHL2, SERPINB9, SERPINE1, SERPING1, SET, SF3A1, SFI1, SFPQ, SFTPB, SGK1, SGMS1, SH3BP2, SH3BP4, SH3D19, SH3GL2, SHARPIN, SIAH2, SIGLEC5, SKP1, SLAMF6, SLBP, SLC12A7, SLC12A8, SLC12A9, SLC1A2, SLC22A23, SLC22A3, SLC24A3, SLC25A36, SLC25A5, SLC26A2, SLC30A4, SLC35E3, SLC40A1, SLC4A8, SLC6A8, SLC71A2, SLC7A5, SLC8A3, SLC9A3, SLCO1A2, SLCO3A1, SLFN5, SMARCC1, SMARCD3, SMC4, SMIM29, SMTN, SNAI1, SNAP91, SNN, SNRPG, SOCS3, SOD2, SOHLH2, SORBS1, SORBS3, SOX11, SP1, SPAG9, SPARC, SPC25, SPDL1, SPI1, SPOCK2, SPRR2B, SPRR2E, SPTLC2, SPTLC3, SREBF2, SRPX, SRSF12, SRSF2, SRSF6, SSH1, SSRP1, ST13, ST6GALNAC5, STAT1, STIMATE, STK17B, STMN4, STRADA, STRADB, STS, STX5, SUB1, SUMO1, SUPT16H, SYK, SYN2, SYNGR2, TACSTD2, TAF10, TAL1, TAP2, TARDBP, TAX1BP3, TBC1D16, TBC1D8, TBC1D9, TBPL1, TBX2, TC2N, TCEA1, TCF4, TCF7L1, TCF7L2, TDRD1, TEAD4, TES, TFAP2C, TFB2M, TFDP1, TFR2, TGDS, TGFB2, TGFBI, TGM1, THAP6, THBD, TIMP1, TLCD4, TLK1, TLR7, TMEM108, TMEM109, TMEM131L, TMEM179B, TMEM248, TMEM267, TMEM51, TMEM97, TMPO, TMX4, TNFRSF10B, TNNI3, TNPO2, TOB1, TOGARAM2, TONSL, TOP2A, TOPORS, TOR3A, TPR, TPX2, TRAF4, TRAPPC5, TRAT1, TRIM29, TRIM52, TRNP1, TRPC6, TRPV5, TSPAN5, TTC38, TTK, TUBA8, TUBB2A, TUFM, TUFT1, TULP3, TUT7, TXNIP, TXNRD1, TYW5, UAP1, UBA1, UBE2E1, UBQLN2, UCN, UGCG, UGDH, UGT1A7, UNC119B, UNC93A, UQCC2, UQCRQ, URB1, UROS, USP11, USP13, USP2, USP27X, USP4, USP46, USP54, USP9Y, UTP20, UXS1, VAT1, VAV1, VBP1, VEGFA, VPS36, WARS1, WASHC4, WFDC2, WIPI2, WNT1, WNT9A, WSB1, WT1, WTAP, XPO1, XRN1, YWHAB, YWHAH, ZBTB16, ZBTB17, ZBTB7A, ZDHHC3, ZDHHC6, ZEB2, ZGRF1, ZIC4, ZKSCAN5, ZMAT3, ZMIZ2, ZMYND8, ZNF135, ZNF141, ZNF143, ZNF32, ZNF451, ZNF536, ZNF576, ZNF596, ZNF628, ZNF711, ZNF821, ZPBP, ZWINT
